Paper: PMC3128865
Source: Rummagene, which extracts columns of genes from supplementary tables. Genes are given as human symbols even where the study used another organism, and not in the table's order.

Column: 1471-2105-12-197-S3.XLS-Sheet1-genes
Caption: coefficients and statistics, likelihood and AIC for linear/quadratic models are summarized in Additional file **3**  Additional file 3Estimated coefficients, p-values, log-likelihood and AIC in top 10 linear and quadratic models corresponding to Additional file 2 Supplementary Figure 2a-dare summarized  Click here for file
Genes (27): MT1G, SYT12, CTSZ, SLC7A5, AIP, PPP1R1B, ABAT, GALK1, TBL1XR1, SMCR8, BHLHE23, DNAH2, FAM89A, INAVA, IL2RB, EPN3, METRN, CLMB, CD1C, TRIM46, ZC3H11A, TNFRSF10B, TRPV2, TTC12, RGL1, CX3CL1, VDAC3
